Source: Rummagene, which extracts columns of genes from supplementary tables. Genes are given as human symbols even where the study used another organism, and not in the table's order.

Genes (19): MYOZ2, LGR5, TEP1, IDI2, PDLIM1, HCN1, MYH8, MED12L, DNAH11, TNNT1, MYH7, TPM3, ATP2A2, ARHGAP36, UNC13C, PLCE1, MYL3, ACTC1, TECRL
Column: medscimonit-22-1571.nxml--Gene_ID
Caption: down-regulated genes, accounting for 47.78% and 52.22%, respectively, of all the DEGs (Figure 2, **Table 1**)  Top10 significantly enriched up- and down-regulated DEGsACTC1ARHGAP36UNC13CMIR1-1HCN1MED12LPLCE1DNAH11MYH8TEP1TECRLMYL3MYH7TPM3TNNT1LGR5ATP2A2MYOZ2IDI2PDLIM1

Paper: PMC4913819
